Source: Rummagene, which extracts columns of genes from supplementary tables. Genes are given as human symbols even where the study used another organism, and not in the table's order.

Genes (6): SOD2, HMOX1, IL1B, SOD1, FOXC2, GAPDH
Column: DM2021-9628521.nxml--Name
Caption: (Vazyme, Nanjing, China) and primers to amplify the cDNA. Primer sequences were shown in **Table 1**  RT-PCR primers sequencesFOXC2ASSOD1SOD2Nrf2HO-1IL-1βTNF-αGAPDH

Paper: PMC8632424
